Paper: PMC3597981
Gene lists read by software from the paper's tables and supplementary files (Rummagene). Names were converted to human gene symbols, whatever the organism studied; row order is not kept.

Column: cge0083-0212.nxml--Unnamed_0; cge0083-0212.pdf-0-Unnamed_0
Caption: classified as K-methyltransferases (KMTs). Consequently, the H3K4 methyltransferases are subsumed into the KMT2 group (**Table 1**)  Proposed nomenclatureHumanMLLMLL4aMLL3MLL2MLL5bSETD1ASETD1BASH1L
Genes (7): SETD1B SETD1A KMT2C KMT2D KMT2B ASH1L KMT2A

Column: cge0083-0212.nxml--Old_name
Caption: classified as K-methyltransferases (KMTs). Consequently, the H3K4 methyltransferases are subsumed into the KMT2 group (**Table 1**)  Proposed nomenclatureHumanMLLMLL4aMLL3MLL2MLL5bSETD1ASETD1BASH1L
Genes (5): SETD1B KMT2A ASH1L SETD1A KMT2C
